Paper: PMC5320484
Gene lists read by software from the paper's tables and supplementary files (Rummagene). Names were converted to human gene symbols, whatever the organism studied; row order is not kept.

Column: srep41834.nxml--Gene_Symbol
Caption: Tyrosine 3-monooxygenase/tryptophan 5-monooxygenase activation protein, epsilon (YWHAE), and Peroxiredoxin 6 (PRDX6) (Fig. 1B and **Table 1**)  Nineteen proteins overlapped among three paired cell lines and involved in CaP metastasis, progression, signaling pathways and radioresistanceYWHAEYWHAGAHNAKALDOAAHSGATP5HCANXEIF4BFABP5HSPD1HINT1HIST1H2BCEIF4HLRRC59MCCC1PRDX6PABPC1LRPS21VIM
Genes (18): FABP5, ATP5PD, YWHAE, HINT1, VIM, EIF4H, PABPC1L, RPS21, CANX, AHSG, LRRC59, ALDOA, EIF4B, YWHAG, MCCC1, AHNAK, HSPD1, PRDX6
